Paper: PMC7871559
Source: Rummagene, which extracts columns of genes from supplementary tables. Genes are given as human symbols even where the study used another organism, and not in the table's order.

Column: 13041_2021_Article_743.nxml--Gene
Caption: We further investigated the genetic variants that affected both metabolite levels and intelligence. Table **2**  Genetic predictors of 5-oxoproline and their association with IntelligenceSEEXOSC4–MICAL2AACSP1DLGAP1LOC105369165MROH1ATXN1TRAF5SLC14A2SPATA5LRRK1GALNT14
Genes (10): AFG2A, ATXN1, DLGAP1, EXOSC4, GALNT14, LRRK1, MICAL2, MROH1, SLC14A2, TRAF5
